Paper: PMC11817418
Gene lists read by software from the paper's tables and supplementary files (Rummagene). Names were converted to human gene symbols, whatever the organism studied; row order is not kept.

Column: healthcare-13-00218.nxml-Table_3-Number
Genes (8): C5, C6, C3, C12orf57, C4A, C2, C7, C9
